Source: Rummagene, which extracts columns of genes from supplementary tables. Genes are given as human symbols even where the study used another organism, and not in the table's order.

Genes (8): CUX2, HIF1A, ITGAV, LAMP5, P2RY12, SPP1, TGFB1, TGFBR2
Column: 41586_2025_9534_MOESM3_ESM.xlsx-Supplementary_Table_5-Supplementary_Table_5_List_of_In_Situ_probes

Genes (1919): A2M, AAK1, AATF, ABCA1, ABCB7, ABCC1, ABCC4, ABCE1, ABHD3, ABI1, ABI3, ABL1, ABL2, ABR, ACACA, ACAP1, ACAP2, ACBD6, ACER3, ACP3, ACSL1, ACSL3, ACSL4, ACTB, ACTN1, ACTR2, ACTR3, ADAM28, ADAM9, ADAMTS10, ADAMTS2, ADAMTSL2, ADAP2, ADD3, ADGRB3, ADGRE2, ADGRE5, ADGRG1, ADGRG6, ADGRL3, ADPGK, AFF3, AFTPH, AGBL4, AGFG1, AGO2, AGO4, AGPAT3, AGPAT5, AGPS, AGTPBP1, AHNAK, AIDA, AIF1, AKAP10, AKAP13, AKAP6, AKNA, AKT3, ALCAM, ALDH1A2, ALOX5, ALPK1, AMD1, ANAPC10, ANAPC16, ANGPT2, ANK2, ANK3, ANKFY1, ANKIB1, ANKRD10, ANKRD12, ANKRD13D, ANKRD17, ANKRD22, ANKRD44, ANKS1A, ANKS1B, ANKUB1, ANO6, ANOS1, ANP32A, ANTXR2, ANXA1, ANXA2, AOAH, AP2A2, AP3B1, APAF1, APBB1IP, APLP2, APMAP, APOBEC3A, APOC1, APPL1, APPL2, AQP9, ARAP2, ARB2A, ARFGAP3, ARFGEF1, ARGLU1, ARHGAP12, ARHGAP15, ARHGAP18, ARHGAP20, ARHGAP21, ARHGAP22, ARHGAP25, ARHGAP26, ARHGAP32, ARHGAP5, ARHGAP6, ARHGEF7, ARID4B, ARID5B, ARIH1, ARIH2, ARL17B, ARMC8, ARMH3, ARPC2, ARRB1, ARRDC3, ASAH1, ASAP1, ASCC3, ASIC2, ASPH, ASTN1, ASXL1, ASXL2, ATAD2B, ATF6, ATG5, ATG7, ATM, ATP11A, ATP11B, ATP11C, ATP13A3, ATP1B1, ATP1B3, ATP2A2, ATP2B4, ATP2C1, ATP5F1E, ATP5ME, ATP6V0A1, ATP8B1, ATR, ATRN, ATRNL1, ATXN1, ATXN10, AUTS2, AVL9, AZIN2, B2M, B3GNT5, B4GALT1, B4GALT5, BABAM2, BACH1, BASP1, BAZ1A, BBX, BCAS3, BCAT1, BCL2, BCL2A1, BCL2L1, BCL6, BCO2, BHLHE41, BICRAL, BIN2, BIRC6, BLNK, BLOC1S1, BLTP2, BLTP3A, BMAL1, BMP2K, BMPR2, BNC2, BNIP3L, BPTF, BRAF, BRWD3, BTAF1, BTBD7, BTBD9, BTG1, BTG2, C12orf75, C1QA, C1QB, C1QC, C1orf162, C2CD5, C5orf15, C9orf72, CAB39, CABIN1, CACNA1A, CACNA1D, CACNA2D3, CACNB4, CADM2, CAMK1D, CAMK2D, CAMKMT, CANX, CAPRIN1, CAPZA1, CAPZA2, CAPZB, CARD11, CARMIL1, CASP1, CASP4, CAST, CC2D2B, CCDC170, CCDC171, CCDC200, CCDC69, CCDC88C, CCL3, CCNH, CCNL1, CCNT2, CCNY, CCSER1, CCSER2, CD14, CD163, CD163L1, CD300A, CD300E, CD36, CD44, CD55, CD58, CD74, CD83, CD93, CDC27, CDC42BPA, CDC42SE1, CDC42SE2, CDC73, CDH12, CDH23, CDK14, CDK8, CDKAL1, CDKN1A, CDYL, CDYL2, CEBPB, CEBPD, CECR2, CELF2, CEMIP2, CEP170, CEP350, CEP83, CEP85L, CEPT1, CERK, CERS6, CERT1, CFLAR, CGGBP1, CH25H, CHCHD3, CHCHD7, CHD1, CHD1L, CHD7, CHD9, CHFR, CHI3L1, CHST11, CHST15, CHSY1, CIITA, CKB, CLEC12A, CLEC16A, CLEC2B, CLEC7A, CLIP4, CLMN, CLPB, CLTC, CMIP, CMSS1, CMTM6, CMTM7, CNOT1, CNOT2, CNOT4, CNTLN, CNTN4, CNTN5, CNTNAP2, COG5, COLEC12, COLGALT1, COMMD10, COP1, COPA, COQ2, CORO1C, COTL1, COX7C, CPD, CPEB4, CPED1, CPNE8, CPPED1, CPQ, CPVL, CR1, CREB5, CREM, CRLS1, CRYBG1, CSF1R, CSF2RA, CSGALNACT1, CSGALNACT2, CSMD1, CSMD3, CSNK1A1, CSPP1, CSTB, CTBP2, CTNNA2, CTNNB1, CTNND2, CTSB, CTSC, CTSS, CTTNBP2, CUL1, CUX1, CWC27, CX3CR1, CXCR4, CYBC1, CYFIP1, CYFIP2, CYREN, CYRIA, CYRIB, CYSLTR1, CYTH1, CYTH4, CYTIP, DAB1, DAB2, DACT3, DAP3, DAPK1, DARS1, DCAF6, DCP2, DCTN4, DDIT4, DDX10, DDX21, DDX3Y, DDX46, DDX5, DDX60L, DENND11, DENND1A, DENND1B, DENND3, DENND4A, DENND5A, DEPTOR, DGKD, DHRS3, DHX15, DHX9, DIAPH1, DICER1, DIP2A, DIP2B, DISC1, DLEU7, DLG1, DLG2, DLGAP1, DMD, DMXL1, DMXL2, DNAAF9, DNAJB1, DNAJC13, DNAJC15, DNAJC3, DNAJC5, DNM1L, DNM2, DOCK1, DOCK10, DOCK11, DOCK2, DOCK3, DOCK4, DOCK5, DOCK8, DOK3, DPP10, DPP6, DPYD, DPYSL2, DSCAM, DSE, DST, DTNA, DTNB, DTNBP1, DUSP1, DUSP10, DUSP6, DYM, DYSF, E2F3, EAF2, ECE1, ECPAS, EDA, EDEM3, EEF1A1, EEF1B2, EEF1D, EEFSEC, EEPD1, EFR3A, EGLN1, EGR1, EGR3, EHBP1L1, EHMT1, EIF1, EIF2A, EIF2B3, EIF3A, EIF3E, EIF3H, EIF4A1, EIF4A2, EIF4B, EIF4G3, EIF5B, EIPR1, ELF1, ELF2, ELL, ELL2, ELMO1, ELOVL5, EMILIN2, EML1, EML4, ENO1, ENO4, ENOX1, ENOX2, ENTPD1, EPB41L3, EPS15, EPS8, EPSTI1, ERBB4, ERC1, ERC2, ERCC6, ERCC8, ERGIC1, ERICH1, ERO1A, ERP44, ESR1, ESRRG, ESYT2, ETFA, ETNK1, ETS2, ETV6, EVL, EXOC4, EXOC6, EXT1, EYA2, F13A1, FAF1, FAM107B, FAM110B, FAM120A, FAM135A, FAM13A, FAM149A, FAM162A, FAM168A, FAM20A, FAR1, FAR2, FARS2, FARSB, FAU, FBXL5, FBXW11, FBXW7, FCER1G, FCGBP, FCGR1A, FCGR2A, FCGR2B, FCGR3A, FCHO2, FCHSD2, FCN1, FGD2, FGD3, FGD4, FGF12, FGF13, FGF14, FGL2, FGR, FHIT, FIG4, FILIP1L, FKBP15, FKBP5, FLNA, FLOT1, FLOT2, FLVCR2, FMN1, FMNL1, FMNL2, FMNL3, FNBP1, FNBP4, FNDC3A, FNDC3B, FNIP2, FOS, FOSL2, FOXJ3, FOXN3, FOXO3, FOXP1, FOXP2, FPR1, FRMD4A, FRMD4B, FRY, FRYL, FTH1, FTL, FTO, FUBP1, FUS, FUT8, FYB1, FYN, G3BP1, GAB3, GAK, GALNT10, GAPDH, GAREM1, GARNL3, GAS6, GAS7, GATAD2A, GBE1, GBF1, GBP2, GCA, GCH1, GDI2, GGA2, GIGYF2, GIPC2, GIT2, GK, GK5, GLB1, GLDN, GLIPR2, GLIS3, GLS, GLT1D1, GLUD1, GLUL, GMDS, GMFG, GNA13, GNAI3, GNAQ, GNB1, GNG2, GNG7, GNL3, GOLGA4, GOLGA8A, GOLPH3, GPAT4, GPATCH2L, GPCPD1, GPD2, GPHN, GPI, GPM6A, GPR155, GPR160, GPR183, GPR34, GPR65, GPRIN3, GRAMD1A, GRAMD4, GRB2, GRIA4, GRID2, GRIK1, GRIK2, GRIP1, GRK3, GRM5, GSAP, GSK3B, GTF3A, GUK1, H2AC6, H2BC18, H3-3A, H3-3B, HACE1, HAMP, HAVCR2, HBP1, HCK, HCLS1, HDAC4, HDAC8, HDAC9, HDLBP, HEATR1, HEATR3, HEATR5B, HELZ, HERPUD1, HIF1A, HIP1, HIPK2, HIPK3, HIVEP1, HIVEP2, HIVEP3, HK1, HK2, HK3, HLA-B, HLA-DPB1, HLA-DRA, HLA-DRB1, HLA-E, HM13, HMBOX1, HNRNPA1, HNRNPA2B1, HNRNPA3, HNRNPC, HNRNPDL, HNRNPF, HNRNPH1, HNRNPM, HNRNPU, HOOK3, HPCAL1, HPS5, HRH1, HRH2, HS2ST1, HS3ST4, HS6ST3, HSD17B12, HSP90AA1, HSP90AB1, HSP90B1, HSPA1A, HSPA1B, HSPA5, HSPD1, HSPH1, HTRA1, HTT, HUWE1, HYCC2, IARS1, IBTK, ICE1, ID2, IDH1, IER2, IFI16, IFI30, IFI44L, IFNAR1, IFNGR1, IFNGR2, IFRD1, IGF1, IGF2R, IGSF21, IKBKE, IKZF1, IKZF2, IL10RA, IL12RB2, IL15, IL17RA, IL18, IL1B, IL1R2, IL1RAP, IL1RAPL1, IL21R, IL4R, IL6ST, IMMP2L, IMMT, INKA2, INO80, INPP4A, INPP5A, INPP5D, INSIG2, INSYN2B, INTS10, INTS6, INVS, IPCEF1, IPO7, IQCB1, IQCJ-SCHIP1, IQGAP1, IQGAP2, IQSEC1, IRAK3, IRF8, IRS2, ITCH, ITGA4, ITGA9, ITGAL, ITGAV, ITGAX, ITGB2, ITGB5, ITM2B, ITPR1, ITPR2, ITPRIPL2, ITSN1, ITSN2, IWS1, JAK3, JAML, JARID2, JAZF1, JDP2, JUN, JUNB, KALRN, KANK1, KANSL1, KAT6A, KATNBL1, KAZN, KBTBD12, KCNAB1, KCNAB2, KCNE1, KCNIP4, KCNK13, KCNMA1, KCNQ3, KCNQ5, KCTD12, KCTD16, KDM1B, KDM2A, KDM3A, KDM4B, KDM4C, KHDRBS2, KHDRBS3, KIAA0232, KIAA0319L, KIAA0513, KIAA0586, KIDINS220, KIF13A, KIF16B, KIF1B, KIF26B, KIF2A, KIF5B, KLF3, KLF6, KLF7, KLHL2, KLHL5, KLHL6, KLHL8, KMT2C, KMT2E, KPNB1, KRAS, KSR1, KTN1, KYNU, LACTB, LAIR1, LAP3, LAPTM5, LARGE1, LARP4, LARP4B, LARS1, LAT2, LCOR, LCP1, LCP2, LDHA, LGALS8, LGMN, LHFPL2, LILRA5, LILRA6, LILRB1, LILRB2, LILRB3, LILRB5, LIMD1, LIMK2, LINGO2, LITAF, LMBRD1, LMO2, LNPEP, LPAR1, LPCAT1, LPCAT2, LPP, LRP1, LRP1B, LRPPRC, LRRC4C, LRRC69, LRRC7, LRRFIP1, LRRFIP2, LRRK1, LRRK2, LRRTM4, LSAMP, LTA4H, LTBR, LY96, LYN, LYRM4, LYST, LYVE1, LYZ, MACROD2, MACROH2A1, MAD1L1, MAF, MAFB, MAGI2, MAMDC2, MAN1A1, MAN1A2, MAN1C1, MAN2A1, MANBA, MAP2, MAP2K1, MAP2K6, MAP3K1, MAP3K2, MAP3K20, MAP3K5, MAP3K8, MAP4, MAP4K4, MAP4K5, MAPK1, MAPK10, MAPK14, MAPKAP1, MARCHF1, MARCHF3, MARCHF6, MARCHF7, MARK3, MAT2A, MAX, MB21D2, MBD2, MBD4, MBNL1, MBOAT7, MBP, MCF2L, MCF2L2, MCL1, MCMBP, MCPH1, MCTP1, MCTP2, MDGA2, MDN1, MED12L, MED27, MEF2A, MEF2C, MEGF9, MERTK, MFF, MFSD1, MGA, MGAM, MGAT1, MGAT4A, MGAT5, MGLL, MIA3, MICU1, MIMS1, MIOS, MIS18BP1, MITF, MKNK1, MLLT10, MLXIP, MLXIPL, MOB1A, MOB3A, MOB3B, MORF4L2, MPRIP, MPZL1, MRC1, MRC2, MRPS27, MRTFA, MS4A4A, MS4A4E, MS4A6A, MS4A7, MSH3, MSN, MSR1, MT-ATP6, MT-CO1, MT-CO2, MT-CO3, MT-ND1, MT-ND3, MTCH1, MTDH, MTHFD1L, MTHFD2, MTMR3, MTPN, MTR, MTREX, MTSS1, MTUS1, MTUS2, MVB12B, MX1, MX2, MXD1, MXI1, MYCBP2, MYL6, MYO10, MYO1E, MYO1F, MYO1G, MYO5A, MYO9B, MYT1L, N4BP2L1, NAA15, NAA25, NAAA, NAALADL2, NABP1, NACA, NADK, NAIP, NALF1, NAMPT, NASP, NAV2, NAV3, NBAS, NBDY, NBEA, NBEAL2, NBPF19, NCAM2, NCF2, NCK2, NCKAP5, NCOA1, NCOA7, NCOR1, NCOR2, NDRG1, NDUFAF2, NEDD4L, NEDD9, NEGR1, NEK6, NETO2, NF1, NFAT5, NFATC1, NFATC2, NFE2L2, NFIA, NFIL3, NFKB1, NFKBID, NFKBIZ, NFX1, NGLY1, NIBAN1, NIN, NKAIN2, NLGN1, NLN, NLRC4, NLRC5, NLRP1, NOCT, NOL10, NOTCH1, NOTCH2, NPAS3, NPL, NPM1, NR3C2, NR4A1, NR4A2, NRCAM, NRDC, NRG1, NRG3, NRP1, NRXN1, NRXN3, NSD3, NSMAF, NSMCE2, NT5C2, NUFIP2, NUMB, NUP42, NUP58, NUP98, NXN, OAZ1, OGDH, OLA1, OLFML2B, OLR1, OPCML, OPRM1, OSBPL11, OSBPL6, OSBPL8, OSTF1, OTUD1, OTULINL, OXR1, OXSR1, P2RX1, P2RX7, P2RY12, P2RY13, P2RY14, P3H2, P4HA1, PABPC1, PACS1, PACSIN2, PADI2, PAG1, PAK2, PAM, PAPOLG, PAPSS2, PAQR3, PARG, PARP14, PARP9, PARVB, PARVG, PBRM1, PCBP2, PCCA, PCDH7, PCDH9, PCLO, PCNX1, PCNX2, PCNX4, PCSK5, PDCD5, PDCD6IP, PDE3B, PDE4B, PDE4D, PDE5A, PDE8A, PDGFC, PDIA6, PDK1, PDK3, PDLIM5, PDS5B, PDSS2, PDXK, PEAK1, PECAM1, PELI1, PER3, PFDN5, PFKFB3, PFKFB4, PFKP, PGK1, PGM1, PGM5, PGS1, PHACTR1, PHC2, PHF20, PHF21A, PHF6, PHIP, PHKB, PHYKPL, PIAS1, PICALM, PID1, PIK3AP1, PIK3R1, PIKFYVE, PILRA, PIM1, PIP4K2A, PIP5K1A, PIP5K1B, PISD, PITPNA, PITPNB, PITPNC1, PJA2, PKD2, PKM, PLA2G4A, PLAC8, PLAUR, PLCB1, PLCB2, PLCXD3, PLD1, PLEKHA2, PLEKHA5, PLSCR1, PLTP, PLXNC1, PLXND1, PMEPA1, PMM2, PMS1, PNKD, PNPT1, PNRC1, POLK, POU2F2, PPA1, PPARD, PPHLN1, PPIP5K2, PPM1L, PPP1CB, PPP1R12A, PPP1R21, PPP1R3B, PPP2R2A, PPP2R2B, PPP2R5E, PPP4R2, PPP6R2, PPP6R3, PRDM11, PREP, PREX1, PRIM2, PRKAG2, PRKAR1A, PRKCA, PRKCB, PRKCE, PRKD3, PRKDC, PRMT2, PROS1, PRP4K, PRPF40A, PRR5, PRRC2C, PSAP, PSD3, PSEN1, PSMA1, PSMD1, PSMD14, PSTPIP2, PTEN, PTK2, PTK2B, PTMA, PTP4A2, PTPN1, PTPN12, PTPN14, PTPN2, PTPRC, PTPRD, PTPRE, PTPRG, PTPRM, PTRH2, PUM2, PUM3, PUS7, PXK, PXN, PYGL, QKI, QTMAN, R3HCC1L, RAB10, RAB11A, RAB11FIP2, RAB12, RAB1A, RAB20, RAB27A, RAB31, RAB3GAP1, RAB3GAP2, RAB7A, RAB8B, RABGGTB, RACK1, RAD23B, RAF1, RALGAPA1, RALGAPA2, RALGPS2, RALYL, RANBP2, RANBP9, RAP1A, RAP1B, RAP1GAP2, RAPGEF1, RAPGEF2, RAPGEF4, RASA1, RASA2, RASAL2, RASGEF1B, RASGEF1C, RASSF2, RASSF3, RASSF4, RASSF8, RB1, RBFOX1, RBM39, RBM47, RBM6, RBMS1, RBMX, RBPJ, RCC1, RCOR1, REL, RELCH, RERE, RFX3, RGL1, RGS1, RGS10, RGS16, RGS19, RGS7, RHBDF2, RHOB, RHOBTB3, RILPL2, RIMS1, RIMS2, RIN2, RIN3, RIOK3, RIPOR2, RLF, RNASET2, RNF111, RNF13, RNF130, RNF144B, RNF145, RNF149, RNF150, RNF175, RNF213, RNF217, RNF24, RNGTT, RNMT, ROBO2, ROCK1, ROR2, RPL10, RPL10A, RPL11, RPL12, RPL13, RPL13A, RPL14, RPL15, RPL18, RPL18A, RPL19, RPL21, RPL22, RPL23, RPL23A, RPL24, RPL26, RPL27, RPL27A, RPL28, RPL29, RPL3, RPL30, RPL31, RPL32, RPL34, RPL35, RPL36, RPL36A, RPL36AL, RPL37, RPL37A, RPL38, RPL39, RPL4, RPL41, RPL5, RPL6, RPL7, RPL7A, RPL8, RPL9, RPLP0, RPLP1, RPLP2, RPRD1A, RPS10, RPS11, RPS12, RPS14, RPS15, RPS15A, RPS16, RPS17, RPS18, RPS19, RPS2, RPS20, RPS21, RPS23, RPS24, RPS25, RPS26, RPS27, RPS27A, RPS28, RPS3, RPS3A, RPS4X, RPS4Y1, RPS6, RPS6KA2, RPS6KA3, RPS6KA5, RPS6KC1, RPS7, RPS8, RPS9, RPSA, RPTOR, RRBP1, RREB1, RSRC1, RSU1, RTTN, RUBCN, RUFY3, RUNX1, RUNX2, RXRA, RYBP, RYK, RYR1, RYR2, S100A11, S100A4, S100A6, S100A8, S100Z, SACM1L, SAMHD1, SAMSN1, SASH1, SAT1, SBF2, SBNO2, SCAF11, SCAPER, SCFD1, SCFD2, SCIN, SCLT1, SCYL2, SDCBP, SDCCAG8, SDK1, SEC14L1, SEC24B, SEC24D, SEC31A, SEL1L, SELENOP, SELPLG, SEPTIN11, SEPTIN7, SEPTIN9, SERF2, SERINC5, SERP1, SERPINA1, SERPINB1, SERPINB6, SERPINB9, SESTD1, SETBP1, SETD5, SF1, SFMBT2, SFT2D2, SGK1, SGK3, SGMS1, SGPP1, SH2D3C, SH3BGRL, SH3BP2, SH3BP5, SH3GLB1, SH3PXD2A, SH3PXD2B, SH3RF3, SH3TC1, SHOC1, SHOC2, SIGLEC1, SIGLEC9, SIK3, SIL1, SIN3A, SIPA1L1, SIPA1L2, SIRPB2, SKAP2, SKIC3, SKIL, SLA, SLC10A7, SLC11A1, SLC11A2, SLC12A9, SLC16A3, SLC16A7, SLC1A2, SLC1A3, SLC20A1, SLC20A2, SLC22A15, SLC24A4, SLC25A13, SLC25A19, SLC25A32, SLC25A37, SLC29A3, SLC2A13, SLC2A3, SLC2A5, SLC2A9, SLC30A7, SLC36A4, SLC38A2, SLC38A6, SLC39A10, SLC39A11, SLC43A2, SLC44A1, SLC4A7, SLC5A9, SLC6A6, SLC7A1, SLC7A5, SLC7A6, SLC7A6OS, SLC8A1, SLC9A9, SLCO2B1, SLCO3A1, SLMAP, SLTM, SMAP2, SMARCAD1, SMC5, SMCHD1, SMCO4, SMG1, SMG7, SMIM35, SMYD3, SNCA, SND1, SNRPD2, SNTB1, SNTG1, SNX1, SNX13, SNX27, SNX29, SNX6, SNX9, SOAT1, SOCS3, SOCS6, SOD2, SON, SORL1, SOX5, SP100, SP110, SPARCL1, SPATA13, SPATA6, SPATS2L, SPCS3, SPECC1, SPG11, SPI1, SPIDR, SPNS2, SPP1, SPRED1, SPTLC2, SREK1, SRFBP1, SRGAP1, SRGAP2, SRGAP2B, SRGAP3, SRGN, SRSF10, SRSF7, SS18, SSBP2, SSH1, SSH2, ST3GAL1, ST6GAL1, ST6GALNAC3, ST8SIA4, STAB1, STARD13, STAT3, STAT5B, STAU1, STIM1, STK10, STK17B, STK3, STK32B, STK38, STK38L, STK4, STOM, STRN3, STT3B, STX11, STX12, STX6, STXBP5L, SUCLG2, SUGP2, SULF2, SULT1B1, SUMF1, SUPT3H, SUSD1, SUSD6, SVIL, SWAP70, SYNCRIP, SYNDIG1, SYNE1, SYT1, SYT17, SYTL3, TAB2, TAF15, TAF1B, TAF1D, TAFA2, TAL1, TANC1, TANC2, TANK, TAOK1, TAOK3, TASOR2, TBC1D14, TBC1D16, TBC1D2, TBC1D22A, TBC1D2B, TBC1D30, TBC1D4, TBC1D5, TBC1D8, TBCA, TBL1X, TBL1XR1, TBXAS1, TCAIM, TCERG1, TCF12, TCF4, TCF7L2, TCHP, TENM2, TENT4B, TES, TET2, TFEC, TFRC, TG, TGFBI, TGFBR1, TGFBR2, TGOLN2, THADA, THBS1, THEMIS2, THRAP3, THRB, TIAL1, TIAM1, TIMP1, TIMP2, TLE4, TLN2, TLR1, TLR10, TLR2, TLR5, TM9SF4, TMA7, TMC8, TMCC1, TMCC3, TMED8, TMEM117, TMEM131L, TMEM132D, TMEM140, TMEM156, TMEM163, TMEM165, TMEM170B, TMEM176B, TMEM181, TMEM39A, TMEM51, TMEM71, TMIGD3, TMPO, TMSB10, TMSB4X, TMTC2, TMX3, TNFAIP8, TNFRSF10D, TNFRSF1A, TNFRSF1B, TNFSF13B, TNIP1, TNKS2, TNPO1, TNPO3, TNRC6B, TNS3, TOM1, TOMM7, TOP1, TPCN1, TPK1, TPM3, TPP2, TPT1, TRA2B, TRABD, TRAPPC10, TRAPPC9, TRERF1, TRIM14, TRIM22, TRIM25, TRIM44, TRIM5, TRIP12, TRPM2, TRPS1, TSC22D2, TSC22D3, TSPAN14, TTC17, TTC19, TTC28, TTC3, TTLL5, TTN, TTYH3, TUBA1B, TUBGCP2, TUT7, TXNIP, TYMP, TYROBP, UBA2, UBA52, UBA6, UBAC2, UBAP1, UBASH3B, UBC, UBE2D2, UBE2D3, UBE2E2, UBE2G2, UBE2J1, UBE2R2, UBE3C, UBR2, UBR3, UBR4, UBR5, UBXN2B, UGCG, UGGT2, UIMC1, UNC5C, UNC79, UPF2, UQCR10, UQCRB, URI1, USP10, USP15, USP3, USP32, USP34, USP36, USP47, USP53, USP9X, UTRN, VAPA, VAV1, VAV3, VCAN, VCL, VEGFA, VGLL4, VIM, VMP1, VOPP1, VPS13B, VPS53, VPS54, VPS9D1, VRK2, VSIG4, VSIR, VTI1A, WAC, WARS1, WDFY3, WDFY4, WDR26, WDR33, WDR43, WDR45B, WDR7, WIPF1, WLS, WNK1, WNT5A, WSB1, WWC2, WWOX, WWP1, XAF1, XBP1, XKR6, XPO6, XRCC5, XRN1, XRN2, XYLT1, YBX1, YBX3, YEATS2, YTHDF3, YWHAG, ZBTB1, ZBTB16, ZBTB20, ZBTB25, ZBTB46, ZC3HAV1, ZCCHC7, ZDHHC20, ZEB2, ZFAND3, ZFAND6, ZFC3H1, ZFP36, ZFP36L1, ZFP36L2, ZFYVE16, ZHX2, ZMAT3, ZMIZ1, ZMYM2, ZMYM4, ZNF100, ZNF106, ZNF117, ZNF124, ZNF277, ZNF280D, ZNF292, ZNF385D, ZNF407, ZNF438, ZNF516, ZNF654, ZNF710, ZNF804A, ZNF81, ZNF846, ZNG1A, ZNG1E, ZRANB2
Column: 41586_2025_9534_MOESM3_ESM.xlsx-Supplementary_Table_9-Supplementary_Table_9_DEGs_of_Microglia_in_snRNAseq_Dataset

Genes (504): A2M, ABCC4, ABL1, ABL2, ACACA, ACER3, ACSL1, ADAM9, ADAP2, ADGRE2, ADGRG1, AGFG1, AGTPBP1, AIG1, AKT3, ALOX5, ALPK1, ANK2, ANKRD11, ANKRD17, ANKRD22, ANKRD44, ANKS1A, AOAH, APBB1IP, APPL2, ARHGAP21, ARHGAP22, ARHGAP24, ARHGAP26, ARL17B, ARPC2, ASAP1, ASCC3, ASPH, ASXL2, ATAD2B, ATF6, ATM, ATP11A, ATP11C, ATP1B1, ATP2C1, ATP8B4, ATR, AUTS2, B4GALT5, BABAM2, BACH1, BAZ1A, BCAS3, BCAT1, BCL2L1, BCL6, BIN2, BIRC6, BLNK, BTAF1, C12orf75, C1QB, C1QC, C1orf162, CAB39, CACNA1D, CACNB4, CAMK2D, CAMKMT, CAPZA1, CAPZB, CARD11, CCSER2, CD163, CD163L1, CD93, CDKAL1, CEBPB, CELF1, CEMIP2, CEP170, CERS6, CHCHD7, CHD7, CHN1, CHST11, CHST15, CHSY1, CKB, CLTC, CLU, CMIP, CMSS1, CMTM7, COG5, COLGALT1, COMMD10, COP1, COTL1, CPEB4, CPED1, CPVL, CREB5, CSF1R, CSF2RA, CSGALNACT1, CSNK1A1, CTBP2, CTSB, CTSC, CUL1, CUX1, CX3CR1, CYFIP1, CYRIB, CYSLTR1, DARS1, DCAF6, DDX10, DDX21, DENND1A, DENND3, DEPTOR, DIP2A, DIP2B, DIS3L2, DNAJC13, DNAJC3, DNAJC5, DNM2, DOCK2, DOCK4, DOCK8, DPYSL2, DSCAM, DSE, DTNA, DTNBP1, E2F3, EHMT1, EIF3H, EIF4G3, EML1, EML4, EPB41L3, ERC2, ETV6, EXT1, FAF1, FAM149A, FAM168A, FAM177B, FAM20A, FAR1, FBXL5, FBXO42, FCGR3A, FGD2, FKBP15, FKBP5, FMN1, FMNL2, FMNL3, FNDC3B, FOXN3, FRMD4A, FTH1, FTL, FYB1, GAB1, GAREM1, GARNL3, GCA, GDI2, GLCCI1, GLDN, GMDS, GNAQ, GNB1, GNG7, GOLGA4, GPHN, GRAMD1A, GRAMD1B, GRB2, GRID2, HAMP, HCK, HCLS1, HDAC4, HDAC9, HIF1A, HIVEP2, HIVEP3, HNRNPDL, HRH2, HS3ST4, HSP90AA1, HSP90B1, HSPA1A, HSPA5, HTRA1, IARS1, IFI16, IFNGR1, IFNGR2, IGF1, IGF2R, IKZF1, IKZF2, IL17RA, IL1RAP, IL4R, IL6ST, INPP4A, INPP5D, INTS6, IPCEF1, ITGAV, ITGAX, ITGB5, ITM2B, ITPR2, JAK3, JAZF1, KCNIP4, KCNK13, KCNMA1, KCNQ3, KDM2A, KDM4B, KDM4C, KHDRBS3, KIAA0232, KIF26B, KLHL2, KLHL24, LAIR1, LAP3, LARGE1, LARP4B, LARS1, LCP2, LILRB1, LIMK2, LMO2, LPAR1, LPP, LRRFIP1, LRRK1, LY96, LYN, MACROH2A1, MAF, MAP3K20, MAP3K8, MAP4K4, MAPK14, MARCHF1, MED12L, MED13L, MEF2A, MEF2C, MFF, MGLL, MIS18BP1, MPZL1, MRTFA, MSR1, NAALADL2, NAIP, NAV2, NAV3, NBDY, NCK2, NCOR2, NEK6, NEMF, NFATC2, NFIC, NFKB1, NIBAN1, NLRC5, NLRP1, NRDC, NRIP1, NSMAF, NUMB, OLA1, OLR1, P2RY12, P2RY13, P3H2, P4HA1, PACSIN2, PAG1, PARP9, PCNX1, PDE3B, PDGFC, PELI2, PFKFB3, PGK1, PGM5, PGS1, PHC2, PHF21A, PICALM, PIK3AP1, PIM1, PIP4K2A, PIP5K1B, PLAT, PLSCR1, PMEPA1, PMM2, PPARD, PREX1, PRKCA, PRKCB, PRKD3, PRKN, PRP4K, PRRC2C, PSTPIP2, PTEN, PTK2, PTK2B, PTMA, PTPN1, PTPN2, PTPRC, PTPRD, PTPRE, PTPRJ, PUM3, PXN, PYGL, QTMAN, R3HCC1L, RAB10, RAB7A, RANBP9, RAP1A, RAPGEF2, RASA2, RASAL2, RASGEF1C, RASSF2, RB1, RBFOX1, RBM47, RBMS1, RBPJ, RCC1, RERE, RGL1, RGS10, RHBDF2, RIN2, RIN3, RNF111, RNF149, RNGTT, ROCK1, RPL13, RPL28, RPL31, RPL35, RPL6, RPLP1, RPS19, RPS2, RPS20, RPS24, RPS6, RPS6KA2, RPS6KA5, RPTOR, RUNX1, S100A8, SAMSN1, SBF2, SCFD2, SCIN, SDK1, SEC14L1, SEC24D, SERPINB6, SETD5, SFMBT2, SGK3, SH3BGRL, SH3GLB1, SH3PXD2B, SH3RF3, SH3TC1, SHOC1, SHTN1, SIGLEC9, SIPA1L1, SIPA1L2, SIRPB2, SKAP2, SLA, SLC11A1, SLC11A2, SLC1A3, SLC25A37, SLC2A3, SLC2A5, SLC39A10, SLC39A11, SLC4A7, SLCO2B1, SMAP2, SMYD3, SND1, SNX29, SOCS6, SORL1, SP100, SPARCL1, SPATA13, SPATA6, SPECC1, SPIDR, SPP1, SPRED1, SPTLC2, SRFBP1, SRGAP1, SRGAP2B, SSBP2, SSH2, ST6GALNAC3, STAB1, STAT3, STK3, SUCLG2, SUSD6, SYNDIG1, SYT1, TAF1D, TANC1, TAOK3, TBC1D12, TBC1D14, TBC1D16, TBC1D2B, TBC1D4, TBC1D8, TBC1D9, TBL1XR1, TCF12, TCF4, TGFBR1, TIAM1, TLE4, TLN2, TLR2, TMED8, TMEM131, TMEM163, TMEM165, TNFRSF10D, TNFRSF1B, TNRC6B, TPM3, TRPM2, TRPS1, TSPAN14, TTC28, TUBA1B, TYMP, UBE2D3, UBE2G2, UBR3, UBR5, UGGT2, UNC5C, USP15, USP32, USP53, UVRAG, VOPP1, VSIG4, VTI1A, WDFY3, WDR43, WDR7, WSB1, XKR6, XRN2, YBX1, ZBTB16, ZBTB20, ZCCHC7, ZFAND3, ZFC3H1, ZFHX3, ZFP36L2, ZMYM4, ZNF292, ZNF407, ZNF846
Column: 41586_2025_9534_MOESM3_ESM.xlsx-Supplementary_Table_9-Unnamed_10

Genes (487): A2M, ABCA1, ABL2, ABR, ACER3, ACSL1, ACTB, ADAM10, ADAM28, ADGRB3, ADGRE2, AFF3, AGO4, AGTPBP1, AIDA, AKAP10, ALCAM, ALOX5, ALPK1, ANKRD44, ANKS1A, ANKUB1, AOAH, APBB1IP, APMAP, ARHGAP17, ARHGAP26, ARHGAP6, ARHGEF7, ARID3A, ARID4B, ARMH3, ASCC3, ATF6, ATP11A, ATP13A3, ATP2B4, ATP8B4, ATP9B, ATXN1, AUTS2, BABAM2, BACH1, BASP1, BCL2A1, BCL6, BIN1, BIN2, BIRC6, BMAL1, BMP2K, BNC2, BNIP3L, BRWD3, BTAF1, BTG2, C12orf75, CALM1, CARD11, CARMIL1, CASP4, CC2D2B, CCDC146, CCNL1, CCSER2, CD163, CD55, CD86, CDKN1A, CEBPB, CEBPD, CELF2, CEMIP2, CEP85L, CHI3L1, CHST15, CHSY1, CIITA, CLASRP, CLEC16A, CMIP, CPEB4, CPED1, CPVL, CREM, CSGALNACT1, CSNK1A1, CTSB, CTSC, CTTNBP2, CUL1, CUX1, CX3CR1, CYRIA, CYTH1, DAAM1, DARS1, DCAF6, DDIT4, DENND3, DENND4A, DENND5A, DIAPH2, DIP2B, DNAJC5, DNM2, DOCK10, DOCK11, DOCK3, DOCK4, DSCAM, DSE, DTNB, DUSP1, EEFSEC, EIF4G3, ELF2, EPB41L3, ERC2, ERICH1, ETS2, ETV5, ETV6, F13A1, FAM110B, FAM13A, FAM168A, FAM20A, FBXL5, FCGR2A, FCGR3A, FCHSD2, FGD4, FIG4, FKBP5, FLOT1, FLVCR2, FMNL2, FOS, FOSL2, FOXN3, FOXP2, FTH1, FYB1, GAB3, GBE1, GCA, GCNT2, GK, GLCE, GLUL, GNA13, GNAS, GOLGA4, GOLGA8A, GOLPH3, GPCPD1, GPR155, GPR34, GPRIN3, GRB2, GRIK1, GRK3, HAMP, HAVCR2, HCK, HCLS1, HDAC4, HDAC9, HEATR3, HEATR5B, HIF1A, HIPK2, HIVEP2, HIVEP3, HLA-DPB1, HNRNPDL, HNRNPH1, HNRNPU, HOOK3, HRH2, HSP90AA1, HSP90AB1, HSPA1A, HTRA1, IFI16, IFNAR1, IFNGR1, IFNGR2, IGF2R, IKZF2, IL10RA, IL18, IL1B, IL1RAP, IL21R, IL4R, IL6ST, INPP4A, INTS10, IPCEF1, IRF8, IRS2, ITGAV, ITGAX, ITM2B, ITPR2, JAK3, JUNB, KANK1, KAT6A, KCNMA1, KCNQ3, KDM2A, KDM4B, KDM4C, KHDRBS3, KLHL2, KLHL5, LAP3, LARGE1, LDHA, LHFPL2, LILRB1, LIMK2, LITAF, LPAR1, LRP1, LRRFIP1, LRRK1, LYN, LYVE1, MAF, MAFB, MAN2A1, MAP3K3, MAP3K5, MAP3K8, MAP4K4, MARCHF1, MAX, MB21D2, MBP, MED12L, MGAT1, MGLL, MIS18BP1, MKLN1, MLXIP, MPZL1, MRC1, MS4A6A, MSR1, MT-CO2, MX1, MX2, MXD1, MYO1F, MYO9B, NAALADL2, NABP1, NAIP, NAMPT, NAV2, NFIC, NIBAN1, NKTR, NLRC5, NRDC, NRIP1, NSMAF, NT5C2, NUFIP2, NUMB, OGFRL1, OLFML2B, OPRM1, OTULINL, OXR1, P2RX7, P2RY12, P2RY13, P3H2, P4HA1, PACSIN2, PADI2, PARP9, PARVG, PCNX1, PCNX2, PDE4B, PDK1, PDK3, PDXK, PELI1, PFKFB3, PGK1, PHC2, PHF21A, PICALM, PID1, PIK3AP1, PIP5K1B, PITPNA, PLAT, PLSCR1, PLTP, PMEPA1, PNISR, POU2F2, PPA1, PPARD, PPP1CB, PPP1R3B, PRAM1, PREX1, PRKAG2, PRKCA, PRKD3, PRRC2C, PSTPIP2, PTPN1, PTPN2, PTPRC, PTPRE, PTPRJ, PTPRM, PYGL, RAB1A, RAB20, RAB31, RALGPS2, RAP1B, RAPGEF1, RASSF2, RASSF4, RB1, RBM47, RBM6, RBMS1, RBPJ, REL, RESF1, RGS1, RGS16, RHBDF2, RIN3, RLF, RNF144B, RNF145, RNF149, RNF150, RNF175, RNF24, RNMT, RPL31, RPS6KA2, RPS6KA3, RUNX1, RUNX2, SAMSN1, SAT1, SBF2, SCIN, SDCBP, SEC14L1, SETBP1, SFMBT2, SH3BGRL, SH3PXD2B, SH3RF3, SHOC1, SHTN1, SIGLEC9, SIPA1L1, SIPA1L2, SLA, SLC11A1, SLC1A3, SLC25A37, SLC2A3, SLC2A5, SLC39A10, SLC7A5, SMIM35, SMYD3, SNX29, SOCS3, SOCS6, SP100, SPARCL1, SPATA6, SPECC1, SPIDR, SPP1, SPRED1, SRGAP1, SRGAP2, SRGAP3, SRGN, SRRM2, SSH1, SSH2, ST3GAL1, ST6GAL1, ST6GALNAC3, ST8SIA4, STAT3, STAT5B, STK3, STK38, STX12, STX6, SUMF1, SYNDIG1, SYT1, TAF1D, TANC1, TANK, TAOK1, TBC1D14, TBC1D22A, TBC1D2B, TBC1D4, TBC1D5, TBC1D8, TBL1XR1, TBXAS1, TCF12, TCF25, TCF4, TFRC, THEMIS2, TIAM1, TLN2, TLR1, TLR2, TLR5, TMC8, TMED8, TMEM163, TMEM165, TMEM176B, TMEM51, TNFAIP8, TNFRSF1B, TNFSF13B, TPTEP2-CSNK1E, TRERF1, TRPM2, TRPS1, TSPAN14, TTC28, TYMP, UBE2D2, UBE2D3, UBR5, UBXN2B, UGCG, USP15, USP32, USP34, USP53, USP9Y, VAPA, VMP1, VOPP1, VPS9D1, WDFY2, WDFY3, WLS, WNK1, WSB1, XRN1, XRN2, YBX3, YEATS2, ZBTB20, ZEB2, ZFAND3, ZFP36, ZFP36L2, ZMYM2, ZNF292, ZNF385D, ZNF710, ZNRF2
Column: 41586_2025_9534_MOESM3_ESM.xlsx-Supplementary_Table_9-Unnamed_19

Genes (340): ABCA1, ABCC4, ABCG1, ABR, ACER3, ACSL1, ACTB, ACTR3, ADAM28, ADGRB3, ADGRG1, AFF3, AGFG1, AGO4, AIDA, AKT3, AMPD3, ANKRD17, ANKRD44, ANKUB1, AOAH, APMAP, APPL2, ARHGAP22, ARHGAP24, ARHGAP26, ARHGAP6, ARHGEF7, ARID3A, ARMH4, ASAH1, ATF6, ATM, ATP11C, ATP2A2, ATXN10, BACH1, BCL2L1, BIN1, BNC2, BNIP3L, BROX, BTG1, BTG2, C1QB, C1QC, C3, CACNA1D, CAMK2D, CANX, CASS4, CC2D2B, CCDC146, CCND3, CD163, CD163L1, CD74, CD86, CDKAL1, CDKN1A, CEBPD, CEMIP2, CFLAR, CHCHD3, CHD7, CHI3L1, CHST11, CHSY1, CIITA, CLEC2D, COMMD10, COTL1, CREB5, CREBL2, CREBRF, CREM, CSF2RA, CSF3R, CSGALNACT1, CTTNBP2, CYFIP1, CYRIA, DDX10, DENND5A, DIAPH2, DLEU7, DNAJC3, DOCK4, DPYSL2, DSCAM, DTNA, DTNB, DUSP1, E2F3, EIF3H, ELF2, EML4, ERC2, ETS2, EXT1, F13A1, FAM110B, FAM13A, FAM177B, FAR2, FARS2, FGD2, FMN1, FMNL2, FNDC3B, FOS, FOXP2, FRMD4A, FSCN1, FTH1, FTL, GAB1, GAREM1, GBF1, GCC2, GK, GLUL, GMDS, GNAQ, GNB4, GNG7, GOLGA4, GPCPD1, GPHN, GPR155, GPRIN3, GRB2, GRID2, GRK3, GSK3B, HAMP, HAVCR2, HDAC4, HDAC9, HEATR5B, HIF1A, HLA-DMB, HLA-DPB1, HLA-DQB1, HLA-DRA, HS3ST4, HSP90B1, HSPA1A, HSPA1B, HSPA5, IFI44L, IKZF1, IL10RA, IL17RA, IL18, IL21R, INPP5D, IPCEF1, IRF8, IRS2, ITGAM, ITM2B, JAZF1, JMJD1C, JUNB, KANK1, KCNIP4, KCNMA1, KCNQ3, KLHL24, LCP1, LCP2, LHFPL2, LITAF, LMO2, LPAR1, LPP, MAN2A1, MAP3K20, MAP3K3, MAP3K5, MARCHF1, MAX, MBD5, MBP, MED12L, MEF2A, MGAT1, MGAT5, MIS18BP1, MNAT1, MRTFA, MS4A6A, MSR1, MT-CO2, MX1, MX2, MYO1F, MYO9B, NAMPT, NAV3, NCK2, NEK6, NHSL1, NIBAN1, NPL, NR3C1, OLA1, OLR1, OPRM1, OSBPL1A, OXR1, P2RX7, PADI2, PAG1, PCNX2, PDCD4, PDE3B, PDE4B, PECAM1, PELI1, PELI2, PFKFB3, PID1, PILRA, PIP4K2A, PITPNA, PKN2, PLSCR1, PMM2, PMS1, PNRC1, PPA1, PRKAG2, PRKCB, PRKN, PTK2, PTK2B, PTPRC, PTPRD, PTPRE, PTPRJ, PUM3, RAB7A, RAPGEF1, RAPGEF2, RASGEF1C, RASSF4, RB1CC1, RBFOX1, RBMS1, RBPJ, REL, RESF1, RGL1, RGS1, RICTOR, RNF144B, RNF149, RNF150, RNF175, RNGTT, RPLP1, RPS6KA2, RPS6KA3, RPTOR, RUBCNL, SAT1, SCFD2, SDCBP, SDK1, SEC14L1, SERPINB9, SETBP1, SHTN1, SIPA1L1, SKAP2, SLC1A3, SLC2A3, SLC9A9, SMIM35, SND1, SORL1, SPATA6, SPP1, SPRED1, SPTLC2, SRGAP2, SRGAP3, SRGN, SRRM2, SSBP2, SSH1, ST3GAL1, ST8SIA4, STAB1, SUMF1, SUPT3H, SWAP70, SYNDIG1, TBC1D22A, TBC1D5, TBC1D8, TBXAS1, TCF12, TFRC, TGFBR1, THEMIS2, TLE4, TLR2, TLR5, TMEM131, TMEM163, TMEM51, TNFAIP8, TNFRSF1B, TNFSF13B, TNRC6B, TPTEP2-CSNK1E, TRERF1, TUBA1B, UBE2E2, UGCG, UGGT2, ULK4, UNC5C, UVRAG, VASH1, VMP1, VSIG4, VTI1A, WDFY3, WDR43, WNT2B, XKR6, ZBTB20, ZFAND3, ZFP36L2, ZNF710, ZNF846
Column: 41586_2025_9534_MOESM3_ESM.xlsx-Supplementary_Table_9-Unnamed_28

Genes (408): A2M, ABCC4, ABL2, ACER3, ACSL1, ADAM28, ADAM9, ADGRE2, ADGRG1, AGFG1, AGO4, AGTPBP1, AKAP10, AKT3, ALCAM, ALOX5, ALPK1, ANK2, ANKRD11, ANKRD44, ANKS1A, APBB1IP, ARHGAP17, ARHGAP26, ARMH3, ASAP1, ASCC3, ATF6, ATP11A, ATP1B1, ATP2B4, ATP2C1, ATP8B4, ATXN1, AUTS2, BABAM2, BACH1, BASP1, BAZ1A, BCAS3, BCL6, BIN2, BIRC6, BLNK, BMAL1, BMP2K, BNC2, BTAF1, C12orf75, CALM1, CAMK2D, CAPZB, CARD11, CARMIL1, CCSER2, CD163, CD163L1, CDKN1A, CEBPB, CEBPD, CELF1, CELF2, CEMIP2, CEP170, CHST11, CHST15, CHSY1, CIITA, CKB, CLU, CMIP, COLGALT1, COP1, CPEB4, CPED1, CPVL, CSF2RA, CSGALNACT1, CSNK1A1, CTBP2, CTSB, CTSC, CTTNBP2, CUL1, CUX1, CX3CR1, CYFIP1, CYRIB, CYSLTR1, CYTH1, DARS1, DCAF6, DDIT4, DDX10, DDX21, DENND3, DIP2A, DIP2B, DNAJC5, DNM2, DOCK10, DOCK4, DSCAM, DSE, DTNB, DTNBP1, EEFSEC, EIF4G3, ELF2, EPB41L3, ERC2, ERICH1, ETS2, ETV6, F13A1, FAM110B, FAM13A, FAM149A, FAM168A, FAM20A, FBXL5, FCGR2A, FCGR3A, FKBP5, FLOT1, FMN1, FMNL2, FMNL3, FOS, FOXN3, FRMD4A, FTH1, FTL, FYB1, GCA, GK, GLDN, GLUL, GNAQ, GNAS, GOLGA4, GOLPH3, GPR155, GPR34, GRAMD1A, GRAMD1B, GRB2, HAMP, HCK, HCLS1, HDAC4, HDAC9, HIF1A, HIPK2, HIVEP2, HIVEP3, HNRNPDL, HRH2, HS3ST4, HSP90AA1, HTRA1, IFI16, IFNAR1, IFNGR1, IFNGR2, IGF2R, IKZF2, IL10RA, IL17RA, IL18, IL1RAP, IL4R, IL6ST, INPP4A, ITGAV, ITGAX, ITM2B, ITPR2, JAK3, JAZF1, KANK1, KCNMA1, KCNQ3, KDM2A, KDM4B, KDM4C, KHDRBS3, KLHL2, LAP3, LARGE1, LILRB1, LIMK2, LPAR1, LPP, LRRFIP1, LRRK1, LY96, LYN, MAF, MAN2A1, MAP3K5, MAP3K8, MAP4K4, MARCHF1, MAX, MBP, MED12L, MED13L, MEF2C, MFF, MGLL, MPZL1, MRC1, MRTFA, MS4A6A, MSR1, MYO1F, NAALADL2, NAIP, NAMPT, NAV2, NAV3, NCK2, NEK6, NFIC, NIBAN1, NLRC5, NLRP1, NRDC, NRIP1, NSMAF, NUFIP2, NUMB, OGFRL1, OLR1, P2RY12, P2RY13, P3H2, P4HA1, PACSIN2, PADI2, PARP9, PCNX1, PDE4B, PFKFB3, PGK1, PHC2, PHF21A, PICALM, PID1, PIK3AP1, PIM1, PIP5K1B, PLAT, PLSCR1, PLTP, PMEPA1, PPA1, PPARD, PRAM1, PREX1, PRKCA, PRKD3, PRP4K, PRRC2C, PSTPIP2, PTMA, PTPN1, PTPN2, PTPRC, PTPRE, PTPRM, PXN, PYGL, QTMAN, R3HCC1L, RAB1A, RALGPS2, RAP1B, RASA2, RASAL2, RASGEF1C, RASSF2, RASSF4, RB1, RBM47, RBMS1, RBPJ, REL, RHBDF2, RIN3, RLF, RNF144B, RNF149, RNF150, RNF175, RPL31, RPS19, RPS24, RPS6KA2, RPS6KA3, RUNX1, RUNX2, SAMSN1, SAT1, SBF2, SCFD2, SCIN, SDK1, SEC14L1, SETBP1, SFMBT2, SH3BGRL, SH3PXD2B, SH3RF3, SH3TC1, SHOC1, SHTN1, SIGLEC9, SIPA1L1, SIPA1L2, SLA, SLC11A1, SLC11A2, SLC25A37, SLC2A3, SLC2A5, SLC39A10, SLC4A7, SLC7A5, SMAP2, SMYD3, SND1, SNX29, SOCS6, SORL1, SP100, SPARCL1, SPATA13, SPATA6, SPECC1, SPIDR, SPP1, SRGAP1, SRGAP2, SRGAP3, SRGN, SSH1, SSH2, ST6GAL1, ST6GALNAC3, STAB1, STAT3, STK3, STX12, SUSD6, SYNDIG1, SYT1, TAF1D, TANC1, TAOK3, TBC1D14, TBC1D22A, TBC1D2B, TBC1D4, TBC1D8, TBL1XR1, TCF4, TFRC, TIAM1, TLN2, TLR1, TLR2, TMED8, TMEM163, TMEM165, TMEM176B, TNFAIP8, TNFRSF10D, TNFRSF1B, TRERF1, TRPM2, TRPS1, TSPAN14, TTC28, TYMP, UBE2D3, UBR5, UBXN2B, UGCG, USP15, USP32, USP34, USP53, VMP1, VOPP1, WDFY3, WLS, WSB1, XRN2, YBX3, ZBTB20, ZFAND3, ZFP36, ZFP36L2, ZMYM4, ZNF292, ZNRF2
Column: 41586_2025_9534_MOESM3_ESM.xlsx-Supplementary_Table_9-Unnamed_37

Paper: PMC12589125 (part 1 of 14)
